Paper: PMC8237712
Gene lists read by software from the paper's tables and supplementary files (Rummagene). Names were converted to human gene symbols, whatever the organism studied; row order is not kept.

Column: fvets-08-639719.nxml--Genesb
Caption: The results for the jejunum gene expression analysis of neonate piglets are shown in **Table 3**  Effects of BPC supplementation during gestation of hyperprolific sows on related jejunal health-function mRNA relative expression of neonate pigletsaSOD2SLC15A1/PEPT1SLC16A1/MCT1SLC11A2/DMT1SLC39A4/ZIP4IFNGALPIIDO1DAO1CCKCLDN4OCLN
Genes (8): ALPI, AOC1, CCK, CLDN4, IDO1, IFNG, OCLN, SOD2
